Gene lists read by software from the paper's tables and supplementary files (Rummagene). Names were converted to human gene symbols, whatever the organism studied; row order is not kept.

Genes (22): ACCS BRD4 CDK4 COX11 EGLN1 ERBB2 GAPDH GPX4 KIF11 KRAS KRT5 OR10S1 PAX8 PEAK3 PEX6 PIK3CA POLR2D PPP1R12C PREX2 SF3B1 VPS4A XPR1
Column: NIHMS1786433-supplement-SourceData_Numerical_EDFig_3.xlsx-ED_3a_b-Cell_Line; NIHMS1786433-supplement-SourceData_Numerical_Fig_2.xlsx-2c-Cell_Line

Genes (22): ACCS BRD4 COX11 EGLN1 ERBB2 GAPDH GPX4 KIDINS220 KIF11 KRAS KRT5 PACRG PAX8 PEX6 PIK3CA POLR2D POU4F1 PREX2 SF3B1 SLC34A2 VPS4A XPR1
Column: NIHMS1786433-supplement-Supplementary_Tables.xlsx-sgRNA_sequences-Target
Caption: kinesin motor proteins (KIF11). The 20 bp targeting sequences can be found in the **Supplementary Table**

Genes (5): FGF23 PAX8 SLC34A2 VCL XPR1
Column: NIHMS1786433-supplement-Supplementary_Tables.xlsx-RT-PCR_primers-Gene
Caption: kinesin motor proteins (KIF11). The 20 bp targeting sequences can be found in the **Supplementary Table**

Genes (7): CDH6 CLDN16 FGF18 PAX8 SLC34A2 SPON1 WNT7A
Column: NIHMS1786433-supplement-SourceData_Numerical_EDFig_4.xlsx-ED_4e-Gene_ID

Genes (494): A2M AAR2 AARS2 ABCD3 ABCF2 ACAA1 ACIN1 ACSL3 ACTR3 ADSL AFG3L2 AGPS AGRN AHCYL1 AIMP2 AKAP8L ALDH3A2 ALYREF AMFR ANKRD17 AP2A2 AP3S1 AQR ARHGDIB ARMCX1 ARPC3 ASPH ATAD3A ATG2B ATG9A ATP2A2 ATP2B4 ATP5PO ATP6V0A1 ATP6V0A2 ATP6V0D1 ATP6V1A ATP6V1B2 ATP6V1C1 ATP6V1D ATP6V1E1 ATP6V1G1 ATP9A B2M B3GAT3 B4GAT1 BASP1 BCLAF1 BORCS8 BPIFB1 C19orf53 C2CD5 C3 C6orf120 C6orf58 CACNA2D1 CALML3 CAND1 CAPG CCDC28A CCDC47 CCDC59 CCDC9 CD2BP2 CDC5L CEACAM5 CEP290 CHTOP CIAO2B CKAP4 CLPB CLU CNIH4 CNOT10 CNOT12 CNOT2 CNOT7 COL18A1 COL1A1 COPB1 COPE COPG1 COPG2 COQ8A CORO1A CP CPA4 CPD CPSF1 CTNND1 CUL3 CUL4A CWC22 CYC1 DACH1 DCAF16 DCAF8 DDX20 DDX21 DDX23 DDX39B DDX3X DDX3Y DDX5 DECR2 DERL1 DGKE DHCR24 DIPK2A DIS3 DNAAF5 DNAJA3 DNAJB6 DNAJB8 DNAJC16 DNAJC19 DNM2 DTNA EFCAB14 EFNB1 EIF2B2 EIF2B3 EIF2B4 EIF2B5 EIF2S2 EIF3C EIF4A3 EMC1 EMC2 EMD EPB41L5 ERLIN1 ERLIN2 ESYT2 EXD2 EXOC1 EXOC2 EXOC3 EXOC4 EXT2 FAM20B FAR1 FARP2 FCGBP FCGR3A FCGR3B FDFT1 FLOT1 FLOT2 FMNL2 FMNL3 FYTTD1 GCDH GCFC2 GCN1 GEMIN2 GFPT1 GID8 GLIPR2 GLMN GNL3 GNPDA1 GOLGA7 GOLGB1 GOLIM4 GOLM1 GPC1 GPC4 GPC6 GPN3 GPRC5C GRAMD1A GRWD1 GSN GTF3C1 HACD3 HAX1 HBS1L HELLS HLA-B HMCN1 HNRNPA3 HNRNPC HNRNPH1 HNRNPH3 HNRNPL HNRNPR HNRNPUL2 HP HPX HRG HSD17B12 IDH2 IGF2BP3 IGH IGK ILF2 IPO4 IPO8 IPO9 IQGAP1 IRAK1 ISY1 ITPA JCHAIN JPH1 KARS1 KDELR1 KGD4 KIDINS220 KIF2A KIF7 KRT78 KTN1 LAMB1 LAMC1 LAMTOR1 LAMTOR2 LAMTOR3 LANCL3 LBR LCN2 LCP1 LENG8 LGALS3 LGALS3BP LIN7C LLGL1 LMTK2 LONP2 LRG1 LRRC47 LRRC59 LUC7L2 LUC7L3 MAGED1 MAGED4 MAGOH MAGT1 MATR3 MBOAT7 METTL13 MFN2 MGAM MICU1 MICU2 MLEC MLF2 MMP8 MMP9 MOGS MTCH2 MTOR MUC5AC MUC5B MYADM MYO1E MYORG MZT2A NAF1 NAV3 NBAS NCAPD2 NCAPD3 NCAPG NCAPH2 NCBP1 NCBP2 NCBP3 NCLN NDFIP1 NDUFS1 NDUFV1 NFKBIE NINL NIPSNAP1 NOL12 NOLC1 NOM1 NOP14 NOP56 NOP58 NUP107 NUP133 NUP160 NUP205 NUP93 OLFM4 OPA1 ORM1 ORM2 OSBPL8 PABPC4 PABPN1 PACC1 PACSIN3 PBXIP1 PDCD2 PDK3 PEX1 PFKL PGAM5 PGRMC1 PGRMC2 PHB1 PHB2 PHKA1 PIP4P1 PJA1 PJA2 PNN PNPLA6 POLD3 POLE PPM1F PPM1G PPP1R15B PPP2R1A PPP2R2A PPP6R3 PRAF2 PRDM5 PREB PRKAR1A PRKCI PRMT8 PRPF40A PRPF6 PRR15 PSEN1 PSMD9 PTPN1 PTPRJ PYCR3 RAB18 RANBP9 RBBP4 RBFOX1 RBIS RBM25 RBM39 RBM8A RER1 RHOT1 RHOT2 RINT1 RNASE3 RPL19 RPL27 RPL28 RPL3 RPL35A RPL4 RPN1 RPS5 RPS9 RPTOR RRP12 RTRAF RXFP1 S100A11 SARNP SCD SCFD2 SCO2 SDAD1 SDC1 SDC2 SDC4 SDF2L1 SDHA SEC16A SEC23A SEC24C SEC63 SELENOT SERPINA1 SERPINB1 SERPING1 SF3B1 SFXN1 SGPL1 SIGMAR1 SKIC2 SLC12A2 SLC1A5 SLC38A2 SLFN5 SLIRP SLIT2 SMU1 SNRPB SNRPB2 SNTB2 SNU13 SNW1 SON SORT1 SPTLC2 SRPRA SRPRB SRRM2 SRSF6 SRSF9 SSR3 STOM STX10 STX7 SYCP1 TADA1 TAF6L TAF9 TBC1D9B TBL2 TCAF1 TCN1 TECR TELO2 TEX2 TF TFIP11 TGS1 THEM6 THOC1 THOC2 THOC5 THOC6 THTPA TIMM23 TM9SF1 TMCO1 TMED1 TMED10 TMED2 TMED9 TMEM165 TMEM33 TMPO TMSB4X TMX3 TNPO1 TNPO3 TOLLIP TOMM22 TRA2B TRRAP TTK TTN TTR TUBA4A TUBB3 TUBG1 TUBGCP2 UBAC2 UBR4 UBTF UCK2 UNC45A UPF1 UPF3B UQCRC2 USE1 USP10 USP34 USP39 USP7 USP9X UTRN VAPB VASP VDAC2 VPS37C VPS51 VPS52 VPS53 VRK2 VTI1B WDR1 WDR11 WDR6 XAB2 XPO5 XPO6 XPOT XPR1 YIF1A YIF1B YTHDF2 ZC3H11A ZC3H14 ZC3H18 ZCCHC10 ZG16B ZW10
Column: NIHMS1786433-supplement-SourceData_Numerical_Fig_6.xlsx-6c-Gene_Symbol

Paper: PMC9246846
